Paper: PMC8116512
Gene lists read by software from the paper's tables and supplementary files (Rummagene). Names were converted to human gene symbols, whatever the organism studied; row order is not kept.

Column: Data_Sheet_1.docx-0-Unnamed_5
Caption: cis-regulation. Finally, the target gene prediction results identified 45 lncRNAs corresponding to candidate mRNAs (**Supplementary Table 1**)  Click here for additional data file
Genes (52): PHC2 EIF4B KLC1 UGDH RAD51 BCL2L1 COPA SULT1A4 PPP1R35 SLC7A6 MICB PSMA3 ZNFX1 DARS2 XRCC3 SEC14L1 KCTD13 PAXBP1 TRIM41 GPRASP1 ESRP2 CUL4A CRIP1 TPT1 SP2 NCSTN ALDH2 TEDC1 F10 TMEM116 MEPCE MRPL10 NUP50 MCF2L SLC75A1 ANKRD36B SPG11 TAOK2 NR2F1 ARMCX5 TRIM52 TNS2 ARID4A TRPV2 LRRC46 CRIP2 COPS8 INO80E PILRB RACK1 PACS2 RPL36AL

Column: Data_Sheet_1.docx-2-Gene_Short_Name
Caption: cis-regulation. Finally, the target gene prediction results identified 45 lncRNAs corresponding to candidate mRNAs (**Supplementary Table 1**)  Click here for additional data file
Genes (13): PTGR1 BPIFB2 FGA YLPM1 APOC3 NLRP1 FGG SLC2A3 DKK1 FREM1 KRT19 SCARA3 CLDN6
